Source: Rummagene, which extracts columns of genes from supplementary tables. Genes are given as human symbols even where the study used another organism, and not in the table's order.

Genes (41): ACP1, ATM, CCND2, CCND3, CD81, CDC25B, CDK8, CMA1, CXCR3, FABP5, FAP, FTO, GABRA5, GAPDH, GSTP1, HDAC6, ICAM1, IDH1, KAT2B, KCNN2, KCNN3, KDM5B, LIMK1, MAP2K1, NCSTN, PDE4D, PDPK1, PLEC, PSEN1, PTGER4, PTK2B, PTP4A3, SELE, SIRT2, STAT3, TGFBR1, TGM2, TLR9, TNFRSF1A, UBA2, VCAM1
Column: 973206300210679.nxml-Table_2-H_diffusa

Genes (34): ADAM17, ATP12A, BCL2L1, BRAF, CNOT7, CTSD, CTSL, DYRK1B, EIF2AK2, ERCC5, ERN1, FEN1, FLT1, FLT4, HSP90AB1, HSP90B1, IGFBP3, IKBKB, KCNMA1, KDM1A, MMP14, MMP16, NQO1, NTRK2, PDE4A, PGF, PRKCB, PRKCE, RET, SNCA, TDP1, TRPV1, TUBB3, VEGFA
Column: 973206300210679.nxml-Table_2-S_barbata

Genes (55): ACKR3, ADAM33, ADRB3, AKT3, AURKA, BRD4, CCKAR, CCKBR, CCR3, CCR4, CDC25C, CHRM3, CHRM5, CREBBP, CXCR2, CYP2D6, DPP4, DRD2, EGLN1, EIF2AK3, ELAVL1, EZH2, FYN, HDAC1, HDAC8, HRH1, HRH2, IKBKE, IMPDH2, JAK1, JAK2, JAK3, MAP4K4, MAPK1, MAPK11, MME, MPI, MTAP, MTOR, NTRK1, PAK4, PLD1, PRKCA, PRMT1, ROCK2, RPS6KB1, SCARB1, SPHK1, SSTR5, TBK1, TK1, TP53, TRPV3, TTK, YES1
Column: 973206300210679.nxml-Table_2-L_chinensis

Genes (10): AGL, AKT2, CYP24A1, CYP3A4, FASN, GBA2, PTK6, RASGRP3, SMO, UGCG
Column: 973206300210679.nxml-Table_2-S_nigrum; 973206300210679.nxml-Table_3-Unique_melanoma-related_gene_targets

Genes (299): ABCB1, ABCC1, ABCG2, ABL1, ACHE, ACP1, ADAMTS5, ADORA1, ADORA2A, ADORA3, ADRA1A, ADRA1B, ADRA1D, AHR, AKR1A1, AKR1B1, AKR1B10, AKR1C1, AKR1C2, AKR1C3, AKR1C4, AKT1, ALK, ALOX12, ALOX15, ALOX5, ALOX5AP, APEX1, APH1A, APH1B, APP, AR, ARG1, ATM, AURKB, AVPR2, AXL, BACE1, BCHE, BCL2, CA1, CA12, CA13, CA14, CA2, CA3, CA4, CA5A, CA6, CA7, CA9, CACNA1B, CAMK2B, CAPN1, CCNB1, CCNB2, CCNB3, CCNC, CCND1, CCND2, CCND3, CCNE1, CCNE2, CCNT1, CCR5, CD38, CD81, CDC25A, CDC25B, CDK1, CDK2, CDK4, CDK5, CDK5R1, CDK6, CDK8, CDK9, CES2, CHEK1, CHRM1, CHRM2, CMA1, CNR1, CSF1R, CSNK2A1, CTSB, CTSS, CTSV, CXCR1, CXCR3, CYP11B1, CYP11B2, CYP17A1, CYP19A1, CYP1A1, CYP1A2, CYP1B1, CYP2C19, CYP51A1, DAPK1, DHCR7, DRD4, DUSP3, EGFR, ELANE, EPHB4, ESR1, ESR2, ESRRA, F2, FAAH, FABP1, FABP3, FABP4, FABP5, FAP, FDFT1, FFAR1, FGFR1, FLT3, FNTA, FNTB, FTO, G6PD, GABRA1, GABRA2, GABRA3, GABRA5, GABRB3, GABRG2, GAPDH, GLO1, GLRA1, GPBAR1, GPR35, GRIK1, GRIK2, GRM4, GRM5, GSK3B, GSTP1, HCK, HCRTR1, HCRTR2, HDAC6, HMGCR, HSD11B1, HSD11B2, HSD17B1, HSD17B2, HSP90AA1, HTR1A, HTR1B, HTR2A, HTR2B, ICAM1, IDH1, IDO1, IGF1R, INSR, KAT2B, KCNN1, KCNN2, KCNN3, KDM4E, KDM5A, KDM5B, KDR, LCK, LIMK1, LRRK2, LTB4R, MAOA, MAP2K1, MAPK8, MAPT, MCL1, MDM2, MET, MGLL, MMP1, MMP12, MMP13, MMP2, MMP3, MMP9, MPG, MPO, MYLK, NAAA, NCSTN, NEK2, NEK6, NOS2, NOX4, NPC1L1, NR1H2, NR1H3, NR1H4, NR1I3, NR3C1, NR3C2, NUAK1, P2RX7, PABPC1, PARP1, PDE10A, PDE1B, PDE2A, PDE4B, PDE4D, PDE5A, PDE9A, PDGFRA, PDGFRB, PDPK1, PFKFB3, PGGT1B, PGR, PIK3CA, PIK3CD, PIK3CG, PIK3R1, PIM1, PIM2, PKN1, PLA2G1B, PLEC, PLK1, POLB, PPARA, PPARD, PPARG, PPOX, PREP, PRKCH, PRKDC, PSEN1, PSEN2, PSENEN, PTGER1, PTGER2, PTGER4, PTGES, PTGIR, PTGS1, PTGS2, PTK2, PTK2B, PTP4A3, PTPN1, PTPN11, PTPN2, PTPN6, PTPRF, PTPRS, PYGL, PYGM, RORA, RORC, SAE1, SCD, SCN4A, SELE, SERPINA6, SHBG, SIGMAR1, SIRT2, SLC22A12, SLC6A2, SLC6A3, SLC6A4, SOAT1, SQLE, SRC, SRD5A2, SREBF2, STAT3, SYK, TBXAS1, TERT, TGFBR1, TGM2, THRA, THRB, TLR9, TNFRSF1A, TNKS, TNKS2, TOP1, TOP2A, TRPA1, TTR, TYR, UBA2, UGT2B7, VCAM1, VDR, XDH
Column: 973206300210679.nxml-Table_5-Hedyotis_diffusa

Genes (299): ABCB1, ABCC1, ABCG2, ACHE, ADAM17, ADCY5, ADORA1, ADORA2A, ADORA3, ADRA2A, ADRA2C, AHR, AKR1A1, AKR1B1, AKR1B10, AKR1C1, AKR1C2, AKR1C3, AKR1C4, AKT1, ALDH2, ALK, ALOX12, ALOX15, ALOX5, AMY1A, APEX1, APP, AR, ARG1, ATP12A, AURKB, AVPR2, AXL, BACE1, BCHE, BCL2, BCL2L1, BMP1, BRAF, CA1, CA12, CA13, CA14, CA2, CA3, CA4, CA5A, CA5B, CA6, CA7, CA9, CALM1, CAMK2B, CBR1, CCNA1, CCNA2, CCNB1, CCNB2, CCNB3, CCR1, CCR5, CD38, CDC25A, CDK1, CDK2, CDK5, CDK5R1, CDK6, CES1, CES2, CFTR, CHEK1, CHRM2, CHRNA7, CISD1, CLK1, CNOT7, CSNK2A1, CTSB, CTSD, CTSK, CTSL, CXCR1, CYP17A1, CYP19A1, CYP1A1, CYP1A2, CYP1B1, CYP2C19, CYP51A1, DAPK1, DHCR7, DNM1, DNMT1, DRD4, DUSP3, DYRK1A, DYRK1B, EDNRA, EGFR, EIF2AK2, ELANE, EPHB4, ERCC5, ERN1, ESR1, ESR2, ESRRA, F2, FAAH, FABP1, FDFT1, FEN1, FFAR1, FGFR1, FLT1, FLT3, FLT4, FNTA, FNTB, FUT4, FUT7, G6PD, GCKR, GLO1, GLRA1, GPR35, GRK2, GRK6, GRM2, GRM5, GSK3B, GUSB, HIF1A, HMGCR, HNF4A, HSD11B1, HSD11B2, HSD17B1, HSD17B2, HSD17B3, HSP90AA1, HSP90AB1, HSP90B1, IDO1, IGF1R, IGFBP3, IKBKB, IL2, INSR, KCNH2, KCNMA1, KDM1A, KDM4E, KDM5A, KDR, KIT, KLK1, KLK2, LCK, MAOA, MAOB, MAPK14, MAPK3, MAPT, MCL1, MET, MMP1, MMP12, MMP13, MMP14, MMP16, MMP2, MMP3, MMP7, MMP8, MMP9, MPG, MPO, MYLK, NAE1, NEK2, NEK6, NMUR2, NOS2, NOX4, NPC1L1, NQO1, NQO2, NR1H2, NR1H3, NR1I2, NR1I3, NR3C1, NR3C2, NTRK2, NUAK1, ODC1, OPRD1, OPRM1, PARP1, PDE4A, PDE4C, PDE5A, PDGFRA, PDGFRB, PFKFB3, PGD, PGF, PGR, PIK3CG, PIK3R1, PIM1, PIM2, PIM3, PKN1, PLA2G10, PLA2G1B, PLA2G2A, PLA2G5, PLA2G7, PLG, PLK1, POLA1, POLB, PPARA, PPARD, PPARG, PREP, PRKCB, PRKCD, PRKCE, PRKCG, PRKCH, PRKCQ, PTGER1, PTGER2, PTGER3, PTGES, PTGS1, PTGS2, PTK2, PTPN1, PTPN11, PTPN2, PTPN6, PTPRS, PYGL, RET, RORA, RORC, RPS6KA3, RPS6KA5, RXRA, SERPINA6, SERPINE1, SHBG, SHH, SIGMAR1, SLC22A12, SLC5A2, SLC6A2, SLC6A3, SLC6A4, SNCA, SQLE, SRC, SRD5A1, SRD5A2, SREBF2, ST3GAL3, ST6GAL1, STAT1, STS, SYK, TACR2, TAS2R31, TBXA2R, TBXAS1, TDP1, TERT, TNF, TNKS, TNKS2, TOP1, TOP2A, TRPA1, TRPV1, TTL, TTR, TUBB1, TUBB3, TYR, UGT2B7, VDR, VEGFA, WEE1, XDH
Column: 973206300210679.nxml-Table_5-Scutellaria_barbata

Genes (385): ABCB1, ABCC1, ABCG2, ABL1, ACHE, ACKR3, ADAM33, ADORA1, ADORA2A, ADORA3, ADRA1A, ADRA1B, ADRA1D, ADRA2A, ADRA2B, ADRA2C, ADRB3, AHR, AKR1A1, AKR1B1, AKR1B10, AKR1C1, AKR1C2, AKR1C3, AKR1C4, AKT1, AKT3, ALDH2, ALK, ALOX12, ALOX15, ALOX5, AMY1A, APEX1, APP, AR, ARG1, AURKA, AURKB, AVPR2, AXL, BACE1, BCHE, BCL2, BMP1, BRD4, CA1, CA12, CA13, CA14, CA2, CA3, CA4, CA5A, CA5B, CA6, CA7, CA9, CACNA1H, CALM1, CAMK2B, CBR1, CCKAR, CCKBR, CCNA1, CCNA2, CCNB1, CCNB2, CCNB3, CCND1, CCNE1, CCNE2, CCR1, CCR3, CCR4, CCR5, CD38, CDC25A, CDC25C, CDK1, CDK2, CDK4, CDK5, CDK5R1, CDK6, CDK9, CES1, CES2, CFTR, CHEK1, CHRM1, CHRM2, CHRM3, CHRM4, CHRM5, CHRNA3, CHRNA4, CHRNA6, CHRNA7, CHRNB2, CHRNB3, CHRNB4, CNR2, CREBBP, CSF1R, CSNK2A1, CTSK, CXCR1, CXCR2, CYP17A1, CYP19A1, CYP1A1, CYP1A2, CYP1B1, CYP2C19, CYP2D6, CYP2J2, CYP51A1, DAPK1, DHCR7, DNM1, DNMT1, DPP4, DRD1, DRD2, DRD3, DRD4, DRD5, DUSP3, DUT, DYRK1A, EBP, EDNRA, EGFR, EGLN1, EIF2AK3, ELAVL1, ESR1, ESR2, ESRRA, EZH2, F2, F5, FBP1, FCER2, FDFT1, FFAR1, FGFR1, FLT3, FUCA1, FUT4, FUT7, FYN, G6PD, GBA1, GLO1, GLRA1, GPR142, GPR35, GRIK1, GRIN1, GRIN2B, GRK6, GRM2, GRM5, GSK3B, GUSB, H1-0, HCK, HCN1, HCN4, HDAC1, HDAC8, HIF1A, HMGCR, HRH1, HRH2, HRH3, HSD11B1, HSD11B2, HSD17B1, HSD17B2, HSP90AA1, HTR1A, HTR1B, HTR1F, HTR2A, HTR2B, HTR2C, HTR4, HTR5A, HTR6, HTR7, IGF1R, IKBKE, IL2, IMPDH2, INSR, JAK1, JAK2, JAK3, KCNA3, KCNH2, KCNJ1, KCNK2, KCNK3, KCNQ1, KDM4E, KDR, KIT, KLK1, KLK2, LCK, LRRK2, MAOA, MAOB, MAP3K12, MAP4K4, MAPK1, MAPK11, MAPK14, MAPK3, MAPK8, MAPK9, MAPKAPK2, MAPT, MCL1, MET, MKNK1, MKNK2, MME, MMP1, MMP12, MMP13, MMP2, MMP3, MMP7, MMP8, MMP9, MPG, MPI, MPO, MTAP, MTNR1A, MTNR1B, MTOR, MYLK, NAE1, NEK1, NEK2, NEK6, NMUR2, NOS2, NOX4, NPBWR1, NPC1L1, NQO2, NR1H2, NR1H3, NR1I3, NR3C2, NTRK1, NUAK1, ODC1, OPRD1, OPRK1, OPRL1, OPRM1, P2RX3, P2RX7, PAK4, PARP1, PARP3, PDE10A, PDE1C, PDE2A, PDE7A, PDE9A, PDGFRB, PFKFB3, PGD, PI4KB, PIK3CA, PIK3CB, PIK3CD, PIK3CG, PIK3R1, PIM1, PIM2, PIM3, PKN1, PKN2, PLA2G10, PLA2G1B, PLA2G2A, PLA2G5, PLA2G7, PLD1, PLD2, PLG, PLK1, POLB, POLR1A, PPARA, PPARD, PPARG, PRKCA, PRKCD, PRKCQ, PRKDC, PRMT1, PTAFR, PTGER1, PTGER2, PTGES, PTGS1, PTGS2, PTK2, PTPN1, PTPN2, PTPN6, PTPRS, PYGL, REN, ROCK2, RORA, RORC, RPS6KA3, RPS6KB1, RXRA, SCARB1, SCN1A, SCN9A, SERPINA6, SERPINE1, SGPL1, SHBG, SIGMAR1, SLC18A2, SLC18A3, SLC22A12, SLC5A2, SLC6A1, SLC6A2, SLC6A3, SLC6A4, SOAT1, SOAT2, SPHK1, SPHK2, SQLE, SRC, SRD5A1, SRD5A2, SREBF2, SSTR5, ST3GAL3, ST6GAL1, STAT1, SYK, TAAR1, TACR1, TACR2, TAS2R31, TBK1, TERT, THRA, THRB, TK1, TNF, TNKS, TNKS2, TOP1, TOP2A, TP53, TRPA1, TRPV3, TTK, TTR, TYR, UGT2B7, VDR, WEE1, XDH, YES1
Column: 973206300210679.nxml-Table_5-Lobelia_chinensis

Genes (199): ABCC1, ABCG2, ACHE, ADORA1, ADORA2A, AGL, AHR, AKR1A1, AKR1B1, AKR1B10, AKR1C1, AKR1C2, AKR1C3, AKR1C4, AKT1, AKT2, ALK, ALOX12, ALOX15, ALOX5, APEX1, APP, AR, ARG1, AURKB, AVPR1A, AVPR2, AXL, BACE1, BCHE, CA1, CA12, CA13, CA14, CA2, CA3, CA4, CA5A, CA6, CA7, CA9, CAMK2B, CCNB1, CCNB2, CCNB3, CD38, CDK1, CDK2, CDK5, CDK5R1, CDK6, CERT1, CES2, CFD, CHRM2, CNR2, CPT1A, CPT1B, CPT2, CSNK2A1, CXCR1, CYP17A1, CYP19A1, CYP1B1, CYP24A1, CYP2C19, CYP2C9, CYP3A4, CYP51A1, DAPK1, DGAT1, DHCR7, DRD4, EGFR, ESR1, ESR2, ESRRA, F2, FASN, FDFT1, FLT3, G6PD, GAA, GBA1, GBA2, GLO1, GLRA1, GPR35, GSK3B, HMGCR, HSD11B1, HSD11B2, HSD17B1, HSD17B2, IGF1R, IL2, INSR, KCNA3, KDM4E, KDR, KIT, MAOA, MAPK14, MAPK8, MAPK9, MAPT, MCL1, MDM2, MET, MGAM, MMP12, MMP13, MMP2, MMP3, MMP9, MPG, MPO, MTNR1A, MTNR1B, MYLK, NEK2, NEK6, NOS2, NOX4, NPC1L1, NR1H2, NR1H3, NR1H4, NR1I3, NR3C1, NUAK1, OPRL1, OPRM1, PABPC1, PARP1, PCSK7, PDE10A, PDGFRB, PGK1, PIK3CA, PIK3CB, PIK3CD, PIK3CG, PIK3R1, PIM1, PKN1, PLA2G1B, PLA2G2C, PLK1, POLB, PPARA, PPARD, PPARG, PREP, PTAFR, PTGER1, PTGER2, PTGES, PTGS1, PTK2, PTK6, PTPN1, PTPN2, PTPN6, PTPRS, PYGL, RASGRP3, RBP4, RORA, RORC, SERPINA6, SHBG, SHH, SI, SIGMAR1, SLC22A12, SLC22A2, SLC47A1, SLC5A2, SLC6A2, SLC6A4, SMO, SQLE, SRC, SREBF2, SYK, TACR1, TBXAS1, TERT, TNKS, TNKS2, TOP1, TOP2A, TTR, TYR, UGCG, UGT2B7, VDR, XDH
Column: 973206300210679.nxml-Table_5-Solanum_nigrum

Genes (82): ACP1, ADAMTS5, ALOX5AP, APH1A, APH1B, ATM, CACNA1B, CAPN1, CCNC, CCND2, CCND3, CCNT1, CD81, CDC25B, CDK8, CMA1, CNR1, CTSS, CTSV, CXCR3, CYP11B1, CYP11B2, FABP3, FABP4, FABP5, FAP, FTO, GABRA1, GABRA2, GABRA3, GABRA5, GABRB3, GABRG2, GAPDH, GPBAR1, GRIK2, GRM4, GSTP1, HCRTR1, HCRTR2, HDAC6, ICAM1, IDH1, KAT2B, KCNN1, KCNN2, KCNN3, KDM5B, LIMK1, LTB4R, MAP2K1, MGLL, NAAA, NCSTN, PDE1B, PDE4B, PDE4D, PDPK1, PGGT1B, PLEC, PPOX, PSEN1, PSEN2, PSENEN, PTGER4, PTGIR, PTK2B, PTP4A3, PTPRF, PYGM, SAE1, SCD, SCN4A, SELE, SIRT2, STAT3, TGFBR1, TGM2, TLR9, TNFRSF1A, UBA2, VCAM1
Column: 973206300210679.nxml-Table_6-Hedyotis_diffusa

Genes (51): ADAM17, ADCY5, ATP12A, BCL2L1, BRAF, CISD1, CLK1, CNOT7, CTSD, CTSL, DYRK1B, EIF2AK2, ERCC5, ERN1, FEN1, FLT1, FLT4, GCKR, GRK2, HNF4A, HSD17B3, HSP90AB1, HSP90B1, IGFBP3, IKBKB, KCNMA1, KDM1A, MMP14, MMP16, NQO1, NR1I2, NTRK2, PDE4A, PDE4C, PGF, POLA1, PRKCB, PRKCE, PRKCG, PTGER3, RET, RPS6KA5, SNCA, STS, TBXA2R, TDP1, TRPV1, TTL, TUBB1, TUBB3, VEGFA
Column: 973206300210679.nxml-Table_6-Scutellaria_barbata

Genes (116): ACKR3, ADAM33, ADRA2B, ADRB3, AKT3, AURKA, BRD4, CACNA1H, CCKAR, CCKBR, CCR3, CCR4, CDC25C, CHRM3, CHRM4, CHRM5, CHRNA3, CHRNA4, CHRNA6, CHRNB2, CHRNB3, CHRNB4, CREBBP, CXCR2, CYP2D6, CYP2J2, DPP4, DRD1, DRD2, DRD3, DRD5, DUT, EBP, EGLN1, EIF2AK3, ELAVL1, EZH2, F5, FBP1, FCER2, FUCA1, FYN, GPR142, GRIN1, GRIN2B, H1-0, HCN1, HCN4, HDAC1, HDAC8, HRH1, HRH2, HRH3, HTR1F, HTR2C, HTR4, HTR5A, HTR6, HTR7, IKBKE, IMPDH2, JAK1, JAK2, JAK3, KCNJ1, KCNK2, KCNK3, KCNQ1, MAP3K12, MAP4K4, MAPK1, MAPK11, MAPKAPK2, MKNK1, MKNK2, MME, MPI, MTAP, MTOR, NEK1, NPBWR1, NTRK1, OPRK1, P2RX3, PAK4, PARP3, PDE1C, PDE7A, PI4KB, PKN2, PLD1, PLD2, POLR1A, PRKCA, PRMT1, REN, ROCK2, RPS6KB1, SCARB1, SCN1A, SCN9A, SGPL1, SLC18A2, SLC18A3, SLC6A1, SOAT2, SPHK1, SPHK2, SSTR5, TAAR1, TBK1, TK1, TP53, TRPV3, TTK, YES1
Column: 973206300210679.nxml-Table_6-Lobelia_chinensis

Genes (27): AGL, AKT2, AVPR1A, CERT1, CFD, CPT1A, CPT1B, CPT2, CYP24A1, CYP2C9, CYP3A4, DGAT1, FASN, GAA, GBA2, MGAM, PCSK7, PGK1, PLA2G2C, PTK6, RASGRP3, RBP4, SI, SLC22A2, SLC47A1, SMO, UGCG
Column: 973206300210679.nxml-Table_6-Solanum_nigrum

Paper: PMC12236582
